Paper: PMC8113211
Source: Rummagene, which extracts columns of genes from supplementary tables. Genes are given as human symbols even where the study used another organism, and not in the table's order.

Column: 401_2021_2291_MOESM3_ESM.docx-3-Gene_name
Caption: Supplementary file3 (DOCX 36 KB)
Genes (112): ABCA13, ADIG, AEBP1, ALPK2, APOH, ARHGAP36, ARSF, ASB11, ASB5, BARHL1, C10orf105, C3orf22, CA9, CCDC198, CDC14C, CEACAM5, CFAP77, CHI3L1, CLEC4G, COL9A1, CXCL10, DAO, DLK1, DLX1, EN1, EPCIP, EYA1, FAM151A, FBXO40, FGFBP2, GNG13, GNLY, GRM2, HAMP, HOXA10, HOXA4, HOXA5, HOXA7, HOXA9, HOXD9, IBSP, IDO1, IFI6, IGF2BP3, IL13RA2, IL21R, INSM1, ITK, KLK7, KRT13, KRT16, LCE1D, LCE1E, LHX5, LRRC18, MAGEA6, MFAP2, MT1F, MYBL2, MYO15A, NKX2-1, NOX3, NPIPB13, NR1H4, NTS, OTOF, PCDHA7, PCDHGA3, PCDHGB3, PCDHGB4, PIRT, PLAC8, PLEKHS1, PRKCG, PRND, PRTN3, PTX3, REM1, S100A3, S100A7, SCGB3A2, SCNN1B, SGCG, SHISAL2B, SHOX2, SIX6, SLC14A2, SLC17A8, SLC18A1, SLC22A9, SLC34A2, SLC38A4, SLCO4C1, SLPI, SPATA3, SPOCD1, SRD5A2, TBX5, TFAP2A, TGFB2, TIMP4, TMSB15A, TNFSF13B, TNIP3, TPO, TREM1, TRIM71, TRPC7, TRPM8, ULBP1, VEPH1, VGF

Column: 401_2021_2291_MOESM3_ESM.docx-4-Gene_name
Caption: Supplementary file3 (DOCX 36 KB)
Genes (78): ACKR4, ACOT11, ADAMTSL5, BTC, CALN1, CAVIN3, CCDC198, CCL1, CCL3, CCL3L1, CCL4, CCL4L2, CFAP300, CH25H, CHIT1, CHRM5, CNN1, COX4I2, CRLF1, CSAG1, DAO, DES, EN1, FAM151A, FAM184B, FGF18, FMO1, FOXS1, FSCN2, GFAP, GJA5, GREB1L, GSX2, GYG2, HOGA1, HPGD, IL13RA2, IL1B, ISL2, KCNJ16, KIF6, LPL, LRRC36, MYH11, MYL9, MYOCD, NMUR2, PCDHGA6, PCDHGB1, PCDHGB6, PITX1, PLEKHG4, PXDNL, REELD1, RHBDL3, S100Z, SALL4, SFRP2, SLC11A1, SLC14A1, SLC14A2, SLC22A8, SLC47A2, SNORC, SPON2, STON1-GTF2A1L, SV2C, TEKT3, TFAP2B, TFCP2L1, TFPI, TIGIT, TLR4, TMEM72, TNFSF13B, TNFSF18, TRDN, USH1C
